Paper: PMC6407286
Gene lists read by software from the paper's tables and supplementary files (Rummagene). Names were converted to human gene symbols, whatever the organism studied; row order is not kept.

Column: 12864_2019_5547_MOESM11_ESM.xls-Table_S9-KO_Name
Caption: one glutathione S-transferase (GST) and 17 ATP-binding cassette (ABC) transporters (Fig. 5; Additional file **11**)  Table S9. Candidate DEGs related to detoxification and oxidation-reduction (XLS 71 kb)
Genes (11): ABCA1 ABCA4 ABCA5 ABCB8 ABCC1 ABCC4 ABCC5 ABCG4 BCHE CYP2U1 SLC35A2
